Paper: PMC4852962
Source: Rummagene, which extracts columns of genes from supplementary tables. Genes are given as human symbols even where the study used another organism, and not in the table's order.

Column: raon-2016-0010.nxml--Gene_symbols
Caption: The results of KEGG pathway enrichment for the DEGs are listed in **Table 2**  The top ten up- and down-regulated DEGs between 0 GY X-ray treated FaDu cells and 8 GY X-ray treated FaDu cells, as well as 8 GY X-ray treated FaDu cells and 8 GY X-ray + RITA treated FaDu cellsBMFSDCBPIL32MAD1L1SIRT3KAZNTSPAN4PPAN-P2RY11CDC14BCXCL16KCTD2FGFR3PLEKHM1.1CHFRKREMEN2SMAP2EPS15L1MORF4L2PIGQ
Genes (18): ALPP, BMF, CDC14B, CEP15, CXCL16, DHRS2, FGF3, GAL, IL32, KAZN, KRT4, MAD1L1, MND1, PPAN-P2RY11, SDCBP, SIRT3, TSPAN4, UTP20

Column: raon-2016-0010.nxml--Gene_symbols_1
Genes (18): BMF, CDC14B, CHFR, CXCL16, EPS15L1, FGFR3, IL32, KAZN, KCTD2, KREMEN2, MAD1L1, MORF4L2, PIGQ, PPAN-P2RY11, SDCBP, SIRT3, SMAP2, TSPAN4
